Paper: PMC13769427
Gene lists read by software from the paper's tables and supplementary files (Rummagene). Names were converted to human gene symbols, whatever the organism studied; row order is not kept.

Column: jci-136-202751-s007.pdf-1-gene_id; jci-136-202751-s007.pdf-1-gene_name; jci-136-202751-s010.xlsx-Figure_2_D-Unnamed_0; jci-136-202751-s010.xlsx-Figure_2_D-Unnamed_1; jci-136-202751-s010.xlsx-Figure_5-Gene
Genes (6): COL6A3, MLPH, LRRFIP1, PRLH, RBM44, RAB17

Column: jci-136-202751-s009.xlsx-Fibroblasts_DEGs-DEGs_upregulated_in_Fibroblasts; jci-136-202751-s009.xlsx-Fibroblasts_DEGs-Unnamed_2; jci-136-202751-s010.xlsx-Figure_S9-DEGs_upregulated_in_fibroblasts_of_affected_individuals_in_both_generations; jci-136-202751-s010.xlsx-Figure_S9-Unnamed_2
Genes (77): JHY, DTNA, BICC1, TJP2, MMP1, RGCC, PLXNC1, TBX2, CDH18, PSG7, PSG4, ISLR, PSG3, BIRC3, RNF212, NTN4, ALPK2, ABCC9, IGSF10, COL6A6, PLEKHH2, CCDC3, MKX, H3C7, FLT1, MMP3, EMILIN2, AGTR1, SOX11, SFRP2, CSPG4, PLXNA2, ARHGEF28, EPHA4, SYNE2, TOR4A, LGI2, DCLK1, ABLIM1, NUF2, COL4A2, COL4A1, ZIC1, CDCP1, PIWIL2, SSTR1, IGFBP7, ZNG1A, IL13RA1, ITGB8, LAMA2, ATP8B1, SFRP1, GEM, NDUFV3, VSIR, TCEAL7, H2AC16, NLGN1, SIRAL2, SGK1, TGFBI, SRGN, RARRES2, PLXDC2, CLU, PSG8, ROR2, MYO1D, CFH, BGN, TFPI2, TM4SF1, XRRA1, PSG5, PTN, CPE

Column: jci-136-202751-s010.xlsx-Figure_4_G_H-Significantly_differentially_expressed_genes_in_both_generations_shown_in_Figure_4_selection; jci-136-202751-s010.xlsx-Figure_4_G_H-Unnamed_2
Genes (6): MMP3, SFRP1, SFRP2, ROR2, BIRC3, CCDC3
